Paper: PMC12838314
Gene lists read by software from the paper's tables and supplementary files (Rummagene). Names were converted to human gene symbols, whatever the organism studied; row order is not kept.

Column: media-5.csv--gene1
Genes (197): ABCD1, ACER3, ACOX3, ACTR1A, ADA2, ADCK2, ADGRV1, ADPRH, AGPAT3, AGTRAP, ANKS1B, APH1A, APH1B, APOL6, ARF3, ARG2, ARPC4, ASAP3, ATF6B, ATP5F1A, ATP6V0B, ATP6V0C, C1RL, C2, C7orf57, CBX7, CCDC122, CCDC30, CD14, CD4, CD40, CD74, CDIPT, CEP295NL, CEPT1, CFAP251, CHMP1A, CIITA, CISD3, CNP, CPA6, CSF1R, CTDSP1, CWH43, CXCL14, CYBB, DGCR2, DHODH, DHX58, DRC1, EMP3, ENPP4, FBXL15, FBXO6, FCN1, FTL, GADD45A, GBGT1, GBP4, GJB1, GLB1, GNB2, GNB4, GPR108, GPR132, GRINA, GSN, HK3, HLA-DMA, HLA-DRB1, HSBP1L1, IFI27L2, IFNAR2, IL10RB, IL12RB1, INTS15, INTS5, IRF5, ITGB7, IYD, JTB, KCNK9, KCNN4, KIAA2013, KIF21A, KLRF2, KMO, KRTAP2-3, KRTAP3-2, LAIR1, LAMP3, LILRB1, LIMD2, LMO1, LRRC15, LRRC25, MAFB, MAN2B1, MED20, MOV10, MS4A7, MSR1, MYO1G, NAGA, NBPF26, NBPF3, NCKAP1L, NFASC, NIPAL4, NKIRAS1, NMU, NOTCH2, NXPE3, ORAI1, P2RX7, PARP12, PCK2, PDCD1LG2, PENK, PLEKHO2, PML, PRL, PTGDR2, PTGER2, PTGER4, PTX3, PYCARD, RAPGEF4, RFFL, RFX5, RGS22, RHBDD2, RHBDF2, RINL, RNF41, RPTN, RRP7A, RSPH1, S100A11, SAMHD1, SCAMP4, SDHAF2, SIDT2, SIGLEC7, SIGLEC9, SLC16A5, SLC1A3, SLC25A28, SLC35A2, SLC35H1, SLC38A10, SLC39A8, SMPDL3A, SPPL3, SREBF2, SRGAP2, STAB1, STARD3, STARD8, STAT5A, STEAP3, STK33, SULT1C4, SUSD3, SYT9, TCTA, TEX261, TFEC, TGM5, THSD1, TMEM185B, TMEM222, TMEM268, TMEM51, TMPPE, TNF, TNIP3, TPP1, TRADD, TRIP13, TUBA1B, UBOX5, UNC93B1, UQCR11, VMO1, VSIG8, WBP1L, WDFY4, WDR81, XKR8, YIF1A, YRDC, ZC4H2, ZCCHC12, ZFYVE27, ZNF771, ZNRF2

Column: media-5.csv--gene2
Genes (197): ABCD1, ACER3, ACOX3, ACTR1A, ADA2, ADCK2, ADGRV1, ADPRH, AGPAT3, AGTRAP, ANKS1B, APH1A, APH1B, APOL6, ARF3, ARG2, ARPC4, ASAP3, ATF6B, ATP5F1A, ATP6V0B, ATP6V0C, C1RL, C2, C6orf118, C7orf57, CBX7, CCDC122, CCDC30, CD14, CD4, CD40, CD74, CDIPT, CEP295NL, CEPT1, CFAP251, CHMP1A, CIITA, CISD3, CNP, CPA6, CSF1R, CTDSP1, CWH43, CXCL14, CYBB, DGCR2, DHODH, DHX58, DRC1, EMP3, ENPP4, FBXL15, FBXO6, FCN1, FTL, GADD45A, GBGT1, GBP4, GJB1, GLB1, GNB2, GNB4, GPR108, GPR132, GRINA, GSN, HK3, HLA-DMA, HLA-DRB1, HSBP1L1, IFI27L2, IFNAR2, IL10RB, IL12RB1, INTS15, INTS5, IRF5, ITGB7, IYD, JTB, KCNK9, KCNN4, KIAA2013, KIF21A, KLRF2, KMO, KRTAP2-3, KRTAP3-2, LAIR1, LAMP3, LILRB1, LIMD2, LMO1, LRRC15, LRRC25, MAFB, MAN2B1, MED20, MOV10, MS4A7, MSR1, MYO1G, NAGA, NBPF26, NBPF3, NCKAP1L, NFASC, NIPAL4, NKIRAS1, NMU, NOTCH2, NXPE3, ORAI1, P2RX7, PARP12, PCK2, PDCD1LG2, PENK, PLEKHO2, PML, PRL, PTGDR2, PTGER2, PTGER4, PTX3, PYCARD, RAPGEF4, RFFL, RFX5, RGS22, RHBDD2, RHBDF2, RINL, RNF41, RPTN, RRP7A, RSPH1, SAMHD1, SCAMP4, SDHAF2, SIDT2, SIGLEC7, SIGLEC9, SLC16A5, SLC1A3, SLC25A28, SLC35A2, SLC35H1, SLC38A10, SLC39A8, SMPDL3A, SPPL3, SREBF2, SRGAP2, STAB1, STARD3, STARD8, STAT5A, STEAP3, STK33, SULT1C4, SUSD3, SYT9, TCTA, TEX261, TFEC, TGM5, THSD1, TMEM185B, TMEM222, TMEM268, TMEM51, TMPPE, TNF, TNIP3, TPP1, TRADD, TRIP13, TUBA1B, UBOX5, UNC93B1, UQCR11, VMO1, VSIG8, WBP1L, WDFY4, WDR81, XKR8, YIF1A, YRDC, ZC4H2, ZCCHC12, ZFYVE27, ZNF771, ZNRF2

Column: media-6.csv--gene_id
Genes (198): ABCD1, ACER3, ACOX3, ACTR1A, ADA2, ADCK2, ADGRV1, ADPRH, AGPAT3, AGTRAP, ANKS1B, APH1A, APH1B, APOL6, ARF3, ARG2, ARPC4, ASAP3, ATF6B, ATP5F1A, ATP6V0B, ATP6V0C, C1RL, C2, C6orf118, C7orf57, CBX7, CCDC122, CCDC30, CD14, CD4, CD40, CD74, CDIPT, CEP295NL, CEPT1, CFAP251, CHMP1A, CIITA, CISD3, CNP, CPA6, CSF1R, CTDSP1, CWH43, CXCL14, CYBB, DGCR2, DHODH, DHX58, DRC1, EMP3, ENPP4, FBXL15, FBXO6, FCN1, FTL, GADD45A, GBGT1, GBP4, GJB1, GLB1, GNB2, GNB4, GPR108, GPR132, GRINA, GSN, HK3, HLA-DMA, HLA-DRB1, HSBP1L1, IFI27L2, IFNAR2, IL10RB, IL12RB1, INTS15, INTS5, IRF5, ITGB7, IYD, JTB, KCNK9, KCNN4, KIAA2013, KIF21A, KLRF2, KMO, KRTAP2-3, KRTAP3-2, LAIR1, LAMP3, LILRB1, LIMD2, LMO1, LRRC15, LRRC25, MAFB, MAN2B1, MED20, MOV10, MS4A7, MSR1, MYO1G, NAGA, NBPF26, NBPF3, NCKAP1L, NFASC, NIPAL4, NKIRAS1, NMU, NOTCH2, NXPE3, ORAI1, P2RX7, PARP12, PCK2, PDCD1LG2, PENK, PLEKHO2, PML, PRL, PTGDR2, PTGER2, PTGER4, PTX3, PYCARD, RAPGEF4, RFFL, RFX5, RGS22, RHBDD2, RHBDF2, RINL, RNF41, RPTN, RRP7A, RSPH1, S100A11, SAMHD1, SCAMP4, SDHAF2, SIDT2, SIGLEC7, SIGLEC9, SLC16A5, SLC1A3, SLC25A28, SLC35A2, SLC35H1, SLC38A10, SLC39A8, SMPDL3A, SPPL3, SREBF2, SRGAP2, STAB1, STARD3, STARD8, STAT5A, STEAP3, STK33, SULT1C4, SUSD3, SYT9, TCTA, TEX261, TFEC, TGM5, THSD1, TMEM185B, TMEM222, TMEM268, TMEM51, TMPPE, TNF, TNIP3, TPP1, TRADD, TRIP13, TUBA1B, UBOX5, UNC93B1, UQCR11, VMO1, VSIG8, WBP1L, WDFY4, WDR81, XKR8, YIF1A, YRDC, ZC4H2, ZCCHC12, ZFYVE27, ZNF771, ZNRF2

Column: media-7.csv--gene1
Genes (199): ABTB3, ACSL3, ACTR3, ADAM10, ADAM17, ADNP2, AFAP1L2, AFTPH, AKIRIN2, ALG6, ANKRD12, ANKRD36C, ANXA3, AREL1, ARFGEF1, ARG2, ARHGEF28, ARID2, ARSL, ASPH, ATF6, ATP13A3, ATP23, ATP2B1, B3GNT5, BACH1, BAZ1A, BCL6, BHLHE41, BNIP5, BRAF, BTLA, C3AR1, C6orf62, CADM4, CCL22, CCNE2, CD274, CD47, CEP135, CLDN1, CLEC5A, CLIC5, CLIP4, CNOT11, CNOT6, CXCL5, DCUN1D1, DES, DYRK1A, EBLN2, EHHADH, ELF1, ELF2, ENPP4, EPAS1, EPB41L4A, EPYC, ERBIN, EREG, ERICH5, ETV6, EXOC8, FAM91A1, FBXL5, FLVCR1, FUT4, GALNT7, GCH1, GLA, GNS, GPBP1, GPX3, GTF2A1, HDAC9, HIVEP1, HMGCS1, HTATIP2, IBSP, IFIH1, IL7R, INO80D, IRAK3, IRF2BP2, ITGB8, JMJD1C, KATNBL1, KICS2, KMO, KRAS, KRT86, KYNU, LAMP2, LAMP3, MACC1, MAP3K13, MAPDA, MCOLN2, MFAP4, MGAM2, MPC1, MTF1, MXRA8, NABP1, NAT1, NSMAF, NSUN6, NTN4, OSBPL11, P2RX7, PAN3, PGBD4, PIAS1, PIK3C3, PLCH1, PLEKHM3, PLPBP, PLSCR1, PURB, RAPGEF2, RCAN3, RESF1, RNF111, RPA4, RPLP1, RTKN2, RTN4, SAR1B, SCARF2, SEC22B, SERINC3, SH3BP4, SHOC2, SIPA1L1, SKIL, SLAIN1, SLC1A3, SLC25A40, SLC35A5, SLC39A8, SLC7A11, SMNDC1, SMOX, SNX13, SOD3, SPG11, SRGAP3, STAU2, STX7, STXBP3, SUMO4, SUZ12, SYT14, TAFA2, TAS2R38, TAS2R4, TBCEL, TDRD7, TFEC, THAP5, TIGD1, TIMM8A, TIPIN, TLR2, TM2D1, TM9SF2, TMBIM4, TMEM106B, TMEM141, TMIGD2, TNFAIP8, TNIP3, TPPP, TRDMT1, TRIP12, TXNRD1, USP9X, VPS50, VTCN1, WDR1, WDR11, WDR20, XPO1, ZBED5, ZC3H11A, ZFAND6, ZFC3H1, ZFYVE16, ZMPSTE24, ZNF100, ZNF132, ZNF254, ZNF292, ZNF407, ZNF501, ZNF608, ZNF66, ZNF850, ZNF91

Column: media-7.csv--gene2
Genes (199): ABTB3, ACSL3, ACTR3, ADAM10, ADAM17, ADNP2, AFAP1L2, AFTPH, AKIRIN2, ALG6, ANKRD12, ANKRD36C, ANXA3, AREL1, ARFGEF1, ARG2, ARHGEF28, ARID2, ARSL, ASPH, ATF6, ATP13A3, ATP23, ATP2B1, B3GNT5, BACH1, BAZ1A, BCL6, BHLHE41, BNIP5, BRAF, BTLA, C3AR1, C6orf62, CADM4, CCL22, CCNE2, CD274, CD47, CEP135, CLDN1, CLEC5A, CLIC5, CLIP4, CNOT11, CNOT6, DCUN1D1, DES, DYRK1A, EBLN2, EHHADH, ELF1, ELF2, ENPP4, EPAS1, EPB41L4A, EPYC, ERBIN, EREG, ERICH5, ETV6, EXOC8, FAM91A1, FBXL5, FLVCR1, FUT4, GALNT7, GCH1, GLA, GNS, GPBP1, GPR135, GPX3, GTF2A1, HDAC9, HIVEP1, HMGCS1, HTATIP2, IBSP, IFIH1, IL7R, INO80D, IRAK3, IRF2BP2, ITGB8, JMJD1C, KATNBL1, KICS2, KMO, KRAS, KRT86, KYNU, LAMP2, LAMP3, MACC1, MAP3K13, MAPDA, MCOLN2, MFAP4, MGAM2, MPC1, MTF1, MXRA8, NABP1, NAT1, NSMAF, NSUN6, NTN4, OSBPL11, P2RX7, PAN3, PGBD4, PIAS1, PIK3C3, PLCH1, PLEKHM3, PLPBP, PLSCR1, PURB, RAPGEF2, RCAN3, RESF1, RNF111, RPA4, RPLP1, RTKN2, RTN4, SAR1B, SCARF2, SEC22B, SERINC3, SH3BP4, SHOC2, SIPA1L1, SKIL, SLAIN1, SLC1A3, SLC25A40, SLC35A5, SLC39A8, SLC7A11, SMNDC1, SMOX, SNX13, SOD3, SPG11, SRGAP3, STAU2, STX7, STXBP3, SUMO4, SUZ12, SYT14, TAFA2, TAS2R38, TAS2R4, TBCEL, TDRD7, TFEC, THAP5, TIGD1, TIMM8A, TIPIN, TLR2, TM2D1, TM9SF2, TMBIM4, TMEM106B, TMEM141, TMIGD2, TNFAIP8, TNIP3, TPPP, TRDMT1, TRIP12, TXNRD1, USP9X, VPS50, VTCN1, WDR1, WDR11, WDR20, XPO1, ZBED5, ZC3H11A, ZFAND6, ZFC3H1, ZFYVE16, ZMPSTE24, ZNF100, ZNF132, ZNF254, ZNF292, ZNF407, ZNF501, ZNF608, ZNF66, ZNF850, ZNF91

Column: media-8.csv--gene_id
Genes (200): ABTB3, ACSL3, ACTR3, ADAM10, ADAM17, ADNP2, AFAP1L2, AFTPH, AKIRIN2, ALG6, ANKRD12, ANKRD36C, ANXA3, AREL1, ARFGEF1, ARG2, ARHGEF28, ARID2, ARSL, ASPH, ATF6, ATP13A3, ATP23, ATP2B1, B3GNT5, BACH1, BAZ1A, BCL6, BHLHE41, BNIP5, BRAF, BTLA, C3AR1, C6orf62, CADM4, CCL22, CCNE2, CD274, CD47, CEP135, CLDN1, CLEC5A, CLIC5, CLIP4, CNOT11, CNOT6, CXCL5, DCUN1D1, DES, DYRK1A, EBLN2, EHHADH, ELF1, ELF2, ENPP4, EPAS1, EPB41L4A, EPYC, ERBIN, EREG, ERICH5, ETV6, EXOC8, FAM91A1, FBXL5, FLVCR1, FUT4, GALNT7, GCH1, GLA, GNS, GPBP1, GPR135, GPX3, GTF2A1, HDAC9, HIVEP1, HMGCS1, HTATIP2, IBSP, IFIH1, IL7R, INO80D, IRAK3, IRF2BP2, ITGB8, JMJD1C, KATNBL1, KICS2, KMO, KRAS, KRT86, KYNU, LAMP2, LAMP3, MACC1, MAP3K13, MAPDA, MCOLN2, MFAP4, MGAM2, MPC1, MTF1, MXRA8, NABP1, NAT1, NSMAF, NSUN6, NTN4, OSBPL11, P2RX7, PAN3, PGBD4, PIAS1, PIK3C3, PLCH1, PLEKHM3, PLPBP, PLSCR1, PURB, RAPGEF2, RCAN3, RESF1, RNF111, RPA4, RPLP1, RTKN2, RTN4, SAR1B, SCARF2, SEC22B, SERINC3, SH3BP4, SHOC2, SIPA1L1, SKIL, SLAIN1, SLC1A3, SLC25A40, SLC35A5, SLC39A8, SLC7A11, SMNDC1, SMOX, SNX13, SOD3, SPG11, SRGAP3, STAU2, STX7, STXBP3, SUMO4, SUZ12, SYT14, TAFA2, TAS2R38, TAS2R4, TBCEL, TDRD7, TFEC, THAP5, TIGD1, TIMM8A, TIPIN, TLR2, TM2D1, TM9SF2, TMBIM4, TMEM106B, TMEM141, TMIGD2, TNFAIP8, TNIP3, TPPP, TRDMT1, TRIP12, TXNRD1, USP9X, VPS50, VTCN1, WDR1, WDR11, WDR20, XPO1, ZBED5, ZC3H11A, ZFAND6, ZFC3H1, ZFYVE16, ZMPSTE24, ZNF100, ZNF132, ZNF254, ZNF292, ZNF407, ZNF501, ZNF608, ZNF66, ZNF850, ZNF91

Column: media-9.csv--gene1
Genes (198): ACHE, ADORA2A, ALOX5AP, ANGPT1, ANKRD33B, ANKS6, AOC2, APOA2, ARRDC2, ARVCF, ASB16, ATP2A3, ATP6V0B, ATP6V0D1, BCL11A, BIN3, BLK, BNIP5, BRI3, C17orf107, C19orf47, CARD19, CBFA2T3, CCDC180, CCDC28B, CCL4, CCL4L2, CCRL2, CD1E, CD83, CDKN1A, CFAP92, CHCHD6, CHD7, CNNM2, CNTD1, CNTNAP3, COMMD4, COX18, CPA3, CSF1, CSRNP1, CUEDC1, DCLK3, DDIT3, DDX43, DGAT2, DNHD1, DXO, E2F7, EIF4EBP3, ELAC1, EPB41L3, FAM209A, FAM241B, FTL, GABARAP, GHRL, GNA14, GNG4, GNPDA1, GPR146, GPR75, H3-3B, H3-5, HIRA, ICAM2, IL33R, IL6R, INPP5K, IQCN, IRAK2, ISG20L2, ITGAM, KDM6B, KIAA0319, KLHL21, KLHL30, KY, LIAS, LRRK1, LRTOMT, MACROD2, MAP1LC3B2, MAP7D2, MBOAT7, MCF2L2, MEGF10, MELTF, METTL21A, MMP24, MMP25, MRNIP, MVB12A, MXRA5, MYBPC3, MYD88, NDUFAF6, NEU1, NFKBIA, NFKBID, NOTUM, NSUN7, NUDT13, P2RX1, P2RY8, PARP12, PASK, PCDHGB4, PDLIM7, PIK3R5, PILRA, PIM3, PIP4P1, PISD, PIWIL4, PLAU, PLCD4, PLEKHO2, PNPLA6, PPCDC, PPIF, PPP1R11, PPP1R27, PRDM11, PRMT2IP, PRX, PTAFR, PTPRH, PTPRN, RALGDS, RAPGEF1, RGS20, RHOG, RILPL2, RNF207, RNF31, RPGRIP1, RSKR, RUNDC3B, SBK1, SCARF1, SEMA4A, SH2B2, SH3BP4, SHANK1, SHMT1, SIGLEC14, SLC15A2, SLC2A6, SLC45A4, SNAI3, SNED1, SNN, SPDYE1, SPRYD4, SRCAP, SRRM5, SRXN1, STARD8, STX19, TAS2R3, TFE3, THAP10, TLCD4-RWDD3, TMEM175, TMEM25, TMEM255B, TMEM38A, TNFRSF1B, TNFRSF25, TNFSF14, TOX3, TRAF1, TRAPPC3, TRIB3, TRIM25, UPB1, UQCC3, VCPKMT, VILL, VPS18, WDFY4, ZC3H12D, ZFTRAF1, ZMIZ1, ZNF263, ZNF324, ZNF341, ZNF396, ZNF429, ZNF48, ZNF543, ZNF572, ZNF578, ZNF596, ZNF865, ZNHIT2

Column: media-9.csv--gene2
Genes (198): ACHE, ADORA2A, ADTRP, ALOX5AP, ANGPT1, ANKRD33B, ANKS6, AOC2, APOA2, ARRDC2, ARVCF, ASB16, ATP2A3, ATP6V0B, ATP6V0D1, BCL11A, BIN3, BLK, BNIP5, BRI3, C17orf107, C19orf47, CARD19, CBFA2T3, CCDC180, CCDC28B, CCL4, CCL4L2, CCRL2, CD1E, CD83, CDKN1A, CFAP92, CHCHD6, CHD7, CNNM2, CNTD1, CNTNAP3, COMMD4, COX18, CPA3, CSF1, CSRNP1, CUEDC1, DCLK3, DDIT3, DDX43, DGAT2, DNHD1, DXO, E2F7, EIF4EBP3, ELAC1, EPB41L3, FAM209A, FAM241B, FTL, GABARAP, GHRL, GNA14, GNG4, GNPDA1, GPR146, GPR75, H3-3B, H3-5, HIRA, ICAM2, IL33R, IL6R, INPP5K, IQCN, IRAK2, ISG20L2, ITGAM, KDM6B, KIAA0319, KLHL21, KLHL30, KY, LIAS, LRRK1, LRTOMT, MACROD2, MAP1LC3B2, MAP7D2, MBOAT7, MCF2L2, MEGF10, MELTF, METTL21A, MMP24, MMP25, MRNIP, MVB12A, MXRA5, MYBPC3, MYD88, NDUFAF6, NEU1, NFKBIA, NFKBID, NOTUM, NSUN7, NUDT13, P2RX1, P2RY8, PARP12, PASK, PCDHGB4, PDLIM7, PIK3R5, PILRA, PIM3, PIP4P1, PISD, PIWIL4, PLAU, PLCD4, PLEKHO2, PNPLA6, PPCDC, PPIF, PPP1R11, PPP1R27, PRDM11, PRMT2IP, PRX, PTAFR, PTPRH, PTPRN, RALGDS, RAPGEF1, RGS20, RHOG, RILPL2, RNF207, RNF31, RPGRIP1, RSKR, RUNDC3B, SBK1, SCARF1, SEMA4A, SH2B2, SH3BP4, SHANK1, SHMT1, SIGLEC14, SLC15A2, SLC2A6, SLC45A4, SNAI3, SNED1, SNN, SPDYE1, SPRYD4, SRCAP, SRRM5, SRXN1, STARD8, STX19, TAS2R3, TFE3, TLCD4-RWDD3, TMEM175, TMEM25, TMEM255B, TMEM38A, TNFRSF1B, TNFRSF25, TNFSF14, TOX3, TRAF1, TRAPPC3, TRIB3, TRIM25, UPB1, UQCC3, VCPKMT, VILL, VPS18, WDFY4, ZC3H12D, ZFTRAF1, ZMIZ1, ZNF263, ZNF324, ZNF341, ZNF396, ZNF429, ZNF48, ZNF543, ZNF572, ZNF578, ZNF596, ZNF865, ZNHIT2

Column: media-10.csv--gene_id
Genes (199): ACHE, ADORA2A, ADTRP, ALOX5AP, ANGPT1, ANKRD33B, ANKS6, AOC2, APOA2, ARRDC2, ARVCF, ASB16, ATP2A3, ATP6V0B, ATP6V0D1, BCL11A, BIN3, BLK, BNIP5, BRI3, C17orf107, C19orf47, CARD19, CBFA2T3, CCDC180, CCDC28B, CCL4, CCL4L2, CCRL2, CD1E, CD83, CDKN1A, CFAP92, CHCHD6, CHD7, CNNM2, CNTD1, CNTNAP3, COMMD4, COX18, CPA3, CSF1, CSRNP1, CUEDC1, DCLK3, DDIT3, DDX43, DGAT2, DNHD1, DXO, E2F7, EIF4EBP3, ELAC1, EPB41L3, FAM209A, FAM241B, FTL, GABARAP, GHRL, GNA14, GNG4, GNPDA1, GPR146, GPR75, H3-3B, H3-5, HIRA, ICAM2, IL33R, IL6R, INPP5K, IQCN, IRAK2, ISG20L2, ITGAM, KDM6B, KIAA0319, KLHL21, KLHL30, KY, LIAS, LRRK1, LRTOMT, MACROD2, MAP1LC3B2, MAP7D2, MBOAT7, MCF2L2, MEGF10, MELTF, METTL21A, MMP24, MMP25, MRNIP, MVB12A, MXRA5, MYBPC3, MYD88, NDUFAF6, NEU1, NFKBIA, NFKBID, NOTUM, NSUN7, NUDT13, P2RX1, P2RY8, PARP12, PASK, PCDHGB4, PDLIM7, PIK3R5, PILRA, PIM3, PIP4P1, PISD, PIWIL4, PLAU, PLCD4, PLEKHO2, PNPLA6, PPCDC, PPIF, PPP1R11, PPP1R27, PRDM11, PRMT2IP, PRX, PTAFR, PTPRH, PTPRN, RALGDS, RAPGEF1, RGS20, RHOG, RILPL2, RNF207, RNF31, RPGRIP1, RSKR, RUNDC3B, SBK1, SCARF1, SEMA4A, SH2B2, SH3BP4, SHANK1, SHMT1, SIGLEC14, SLC15A2, SLC2A6, SLC45A4, SNAI3, SNED1, SNN, SPDYE1, SPRYD4, SRCAP, SRRM5, SRXN1, STARD8, STX19, TAS2R3, TFE3, THAP10, TLCD4-RWDD3, TMEM175, TMEM25, TMEM255B, TMEM38A, TNFRSF1B, TNFRSF25, TNFSF14, TOX3, TRAF1, TRAPPC3, TRIB3, TRIM25, UPB1, UQCC3, VCPKMT, VILL, VPS18, WDFY4, ZC3H12D, ZFTRAF1, ZMIZ1, ZNF263, ZNF324, ZNF341, ZNF396, ZNF429, ZNF48, ZNF543, ZNF572, ZNF578, ZNF596, ZNF865, ZNHIT2

Column: NIHPP2025.12.30.25343168v2-supplement-11.pdf-38-d
Genes (31): ABTB3, ADCK2, ARG2, ARSL, CADM4, CBFA2T3, CD74, CEP295NL, CIITA, CTDSP1, EMP3, GLA, GNB4, GRINA, H3-3B, LMO1, MACC1, MXRA5, MYD88, PARP12, PLCH1, RTKN2, SMOX, SRGAP3, TMIGD2, TPPP, TRIP13, ZC3H11A, ZFTRAF1, ZNF429, ZNF771
